Paper: PMC9800255 (part 1 of 2)
Source: Rummagene, which extracts columns of genes from supplementary tables. Genes are given as human symbols even where the study used another organism, and not in the table's order.

Column: mmc2.xlsx-Cluster0-gene
Caption: profiles of HA15-treated and control-treated cells within each of the eight cell clusters identified (**Data S1**)  Data S1. Gene transcriptome in all clusters of CD4+ T cell model of HIV latency, related to Figure 7The primary CD4+ T cell model of latency was treated with or without 20 μM HA15. RNA transcripts was normalized to control treatment after scRNA-seq. FDR < 0.05 was considered significant
Genes (926): CTSC, KLF2, NCK2, GTF3C1, PSMB10, SYNRG, CLU, BIN2, AP2S1, SH3BP2, CKLF, NUCB2, TOR2A, H2AJ, RPL37, ARPC3, NDUFB8, EIF3M, TNFSF10, ANKRD35, TUBA4A, ZNF362, MIDN, CLTB, ARRDC3, TTC14, PDE4D, DNAJC1, JUN, PNRC2, SIL1, RPLP1, CD96, UGCG, NACA, LSM7, TMEM167A, SUMO1, CDC42, ZNF333, TANK, CD40LG, KIF1B, GNG2, CHMP7, LAMTOR2, EAPP, CD28, EIF4A2, IFI16, EID1, SYTL3, ROPN1L, HNRNPU, CD99, NCOR2, TES, NDUFA13, LY96, CCNY, UBE2K, BTLA, MAN1A1, RPS23, CD53, PTGER4, BAZ1A, SMC4, HOPX, BACC1, GIMAP1, RPS16, ZNF267, CISH, MT-CO3, ARID4B, TCAF2, NDUFA11, NDUFA2, LRRN3, IFITM1, ERCC3, TIMP1, PTS, BPTF, IMPDH1, STARD3NL, FUS, ACAA2, PPIA, EIF3K, SRSF2, UTP14A, RHOH, TPM3, PPP1R14B, HSPA8, ARPC5L, TRIP12, RFFL, MIS18A, AKNA, DPF3, HSPA9, SYNE2, ARHGDIB, CCR5, NOP16, NAP1L4, CLDND1, PCYT2, DENR, SERF2, TERF1, HLA-E, NUCB1, CHMP2A, BECN1, RPL9, GNAS, RPS15A, BATF, CASP8, LCK, DCAF11, SET, RPL32, PKM, GBP1, DUSP5, GPR183, MT-ND4, GNAI3, PLP2, TMEM65, CSGALNACT1, FAU, C12orf76, AP2B1, PIK3IP1, AP3M1, SNU13, GPR171, RGS18, TRMT112, HIF1A, CYBC1, RACK1, TXNIP, PHKG2, EWSR1, CBFB, SNRPD1, IL12RB1, PLCXD2, RAC2, HIPK2, RPL24, CAND1, BANF1, WAS, KCNAB2, MZB1, KLC1, ZNF101, MACF1, GNB4, IRX3, COPS9, MGAT2, MKNK1, L3MBTL3, ITPR2, E2F3, SRP14, PCBP2, HLA-A, PRKX, CD7, MBNL2, RPL11, RTP4, SAMSN1, HAX1, CD3D, KDM5B, COX6C, CLSTN1, PIK3R1, NQO1, RPS20, ASB3, ANXA1, MFHAS1, DOCK8, DDX5, EML4, AGPAT1, EBPL, MRPL20, ETS1, PCNX3, RPS11, GSK3B, RASSF5, CDK2AP2, MT-ND5, TIAM1, SLA, GTPBP4, RANBP10, ZEB2, CDKN2D, RPS28, FLOT2, CHMP4B, TRERF1, SPN, CHLSN, MT-ATP6, CENPX, PPA1, EVL, RPLP0, MXD4, ARHGEF6, HDAC5, KLF6, LPCAT2, TNFRSF1B, PSME2, PTGER2, PGK1, BHLHE40, SQOR, SOCS3, CRY2, NPM1, RAD9A, CYRIB, RYBP, SP110, LNPK, NHERF1, CYBA, BRK1, PFKL, TEX264, PSME3, RBPJ, UBXN1, TALDO1, ANP32B, UQCRQ, FRMD8, DNAJC15, TMA7, DDB2, HARS1, SMARCC1, XRN2, PCSK7, LEPROTL1, ICAM3, ZNF37A, PTPN1, PATL2, TOMM7, ANP32E, MX1, RESF1, PTPN6, NCBP1, ATF7IP2, GNA15, RPL36, RPL37A, LTB, TESC, RPL38, PDE7A, NPTX1, SEM1, HSP90AA1, RAP2B, MRPL33, TRIR, SRSF5, ABHD17A, RGL4, SH3KBP1, RB1CC1, UBQLN2, TOP2B, CSDE1, ATP5MG, DYNLL1, ODAPH, H2AZ1, FTH1, MT-ND4L, SREBF1, ERAP2, ZNF706, RPS27A, SLFN5, CITED2, ADAM19, HNRNPA1, FBXW5, SYTL1, ASB2, RUNX1, YIPF1, RPS10, IL5, MT-CYB, REXO2, RNF149, GALK1, IL2RB, CD2, MSH6, DYRK2, NDUFB7, POMP, RPS8, NAP1L1, RPL18A, ANAPC15, RPS25, BCL11B, MT-ND1, RPS6, IL7R, TFDP1, FGD3, KCMF1, GREM2, HSF2, C12orf57, GIMAP5, RPS3, CD3G, MT-CO1, ARL6IP5, UBE2T, HNRNPH2, SEPTIN6, STAT3, CORO1A, SACM1L, TRA2A, TMEM154, PREX1, UQCR11, RBX1, RAB1B, CCNI, RSAD2, SHOC2, EEF1D, SH3BP5, ZBED5, TMEM141, PMVK, DUSP6, GIMAP2, ATXN7, SSBP4, RPL31, RBM38, MAGED1, RPL39, EHBP1, PRDX6, ARPC5, MAP3K5, NUCKS1, ACSL5, ADA2, NOPCHAP1, CCND2, ACIN1, USP15, GPX4, MYH9, TSPYL1, MDM2, GRN, MVP, TBC1D31, RUVBL1, GPR68, DCXR, SP140L, SUB1, TMEM273, MIMS2, TPRG1, EPAS1, SEC23IP, NAPG, RPL17, OAS1, LUZP1, SCAND1, CHMP1A, CASP8AP2, MYL12A, IFI35, RPS14, RPS13, HS3ST3B1, IL2RA, BCL3, TSTD1, APOBEC3C, B2M, SLC25A20, SCAF11, SSNA1, ATF4, NAPA, CCDC32, LDHB, AARS1, SOS1, GRK3, GAB3, RPL12, STIM1, ABRACL, IL32, DEK, ARHGDIA, APOL6, BST2, TIPARP, CXCR6, UPF2, CSNK1G3, APH1A, DNAJC8, GATA3, PTP4A2, RPS9, RPL26, MYC, HLA-DQB1, NDUFC2, ACTN4, GPSM3, DBI, CHURC1, VCP, BTBD6, XBP1, RPL41, EMB, ARL2, ARHGAP25, YWHAB, SFPQ, H2AC6, HMGB1, KDSR, XRCC6, RPL27, RPL10, BZW1, TBC1D2B, TSPO, TLE5, SLC2A4RG, TOMM20, STK17B, SLC25A6, CDC42SE2, CDC25B, SLC16A7, CCR1, ADD3, GIMAP4, PTPRC, SELENOO, RPL35A, RPS19, RPS29, GSDMD, HLA-F, KBTBD6, USP36, ZNF655, RCAN2, EEF1B2, HDGFL3, HIC1, ZNHIT1, PPDPF, WDR48, CFLAR, HSPH1, RPS6KA5, TCF25, SNRNP35, IKBKE, GIMAP6, PMF1, NFKBIZ, RPLP2, AFF4, UBL5, RPS5, CYLD, TMEM219, NDUFA1, WIPF1, ISG15, MSL3, FOXB1, IL17RA, SH2D1A, ATP5F1E, LRP5, PSMD9, PTPN7, SPOCK2, C1orf21, IKZF1, CST7, GPRIN3, TBK1, CCDC107, C11orf21, RPL15, TNF, LSP1, NDUFA12, ANXA2, PTPN18, KLF13, TACC3, COX8A, RPL28, SRGN, PNP, LCP1, LCP2, SUCLA2, KDM2B, CAPZB, EDF1, H1-10, LPCAT3, NTAN1, CCAR1, NEDD8, AAK1, CAMLG, ARAP2, SMARCA2, UBE2L3, FURIN, DDIT4, RPL13, SATB1, TPM4, SLC25A5, LDHA, TMEM123, NDUFS5, PDRG1, ACADVL, MT-ND3, PHTF1, P2RX7, NDUFS6, WDR13, DCAF7, ARPC4, SUGT1, PIK3R3, GBP5, PHPT1, POLR2L, CDK12, ACYP1, NPC2, IFI6, GLRX, TRIM22, UTRN, AP3M2, HDDC3, HAPLN3, TSPAN32, ELOB, NKG7, ITGAM, ITGB2, RCL1, CTNNA1, COXFA4, EIF1, SEPTIN9, AKAP13, RPS3A, RPS7, POLDIP2, XAF1, RPS15, SLC38A5, HLA-DQA1, LGALS3BP, GUK1, RAB10, CRBN, DDX6, TPT1, CTSA, RPS18, HELB, GPR35, AHNAK, ACTR2, SBNO2, HPGD, TGFBR2, STX12, APOL3, VPS25, PFN1, RPL14, GLO1, CRIP1, UBE2N, FTL, GZMB, ETHE1, SNX18, COX14, ATF2, MAP2K3, RPS2, RPS24, IL18R1, ERCC2, PCNX4, ATOSB, HTATIP2, BCCIP, S100A11, HNRNPK, PSMD13, UBE2I, LPP, ZNRF1, RPL34, GSTO1, ATP5MF, PPP1R2, SASH3, URM1, ROGDI, ATP2B4, MBNL1, MRPL54, TBC1D20, MARCHF9, YIPF4, MT-CO2, RPL7A, MT-ND6, ALOX5AP, OSBPL8, JPT1, C1orf174, NUDT1, SLC3A2, SIGIRR, CAPZA1, RASGRP1, CPT1A, PSME1, NUP153, GLS, MSN, SNRPB, ANK3, RELA, KLF12, ZC3HAV1, FLOT1, TENT5C, ANKRD11, EIF2AK2, LY9, GBP4, BAZ1B, ARPC2, HCLS1, MICOS10, CFL2, NECTIN3, CFL1, FAM184A, CLEC2B, PBXIP1, REEP5, HNRNPR, BRF1, MANF, TMED10, RPS27, NBEAL2, RPS12, RPL13A, GLG1, USP34, PRP4K, TMSB10, GLIPR1, RPL27A, DYNC1LI2, PARK7, TRAF3IP3, ATP5PD, RPL8, LPXN, SIN3A, ESYT1, SLC35E1, ETV6, MREG, DLD, TNRC6B, ROMO1, CFH, MLKL, ACTR3, AIM2, SSBP1, SMC1A, SELENOT, SORL1, P2RY10, BICDL1, SNX20, MT2A, ARHGAP30, PSMB3, H3-3A, TOP1, RGS9, JAK3, CHPT1, S100A4, MRPS6, BRI3, EXOC8, ARLN, GMFG, SPTBN1, TMEM134, ELOVL1, NDUFAB1, ZNF649, RPS4X, GPATCH8, P2RY8, HLA-DPA1, COPB2, EBAG9, RPL30, PARP9, PNPT1, SELENOH, ECHDC1, GIMAP7, FBLN5, TRPV2, RPS21, MMD, CD164, C1orf162, SLC12A9, RAP1GAP2, S100A6, IL21R, F5, DPH5, CHD4, PIM1, RPL5, TOB2, CD69, HNRNPM, DPP4, ETFA, FUBP1, GOLGA8B, MRPL12, SNRPF, POLR2B, C11orf58, LNPEP, OXSR1, KANSL1, PDLIM2, GZMA, TLE3, GZMM, GPR18, PLAAT4, ORAI3, ERH, HLA-DRA, NOP53, ACAP1, MAP3K8, CRIP2, GIMAP8, ATP5IF1, RCBTB2, FNBP1, ORC3, STAT1, HNRNPF, LYSET, TC2N, MBD4, AGPS, NAA20, H2AC20, FBXO32, YIPF3, VEGFB, APOL2, NBPF9, FAM162A, FGL2, UBE2D4, AATF, ACTB, MYLIP, PABPC1, APRT, RPL19, SMAP2, PDCD2L, ATP5F1D, UBB, ARPC1B, ITM2C, CXCR4, NMI, TEX30, UBA52, SNX6, SLF1, MYL6, PDCD4, EPSTI1, SAMD9, ATRX, ADD1, UBASH3A, FKBP1A, CD226, YTHDF2, BTN3A1, MXD1, SRSF11, SULT1B1, VAMP8, SELENOM, ERO1A, PTPRJ, NDUFC1, NCKAP1L, XRN1, IL4R, ZNG1B, ARFGAP2, TMSB4X, ZFP36, CYSLTR1, ZNRD2, CALM2, COQ2, MAST4, FKBP3, ODC1, MYO1F, HNRNPA2B1, ENO1, ADAM10, RPL18, MRPL14, OCIAD1, SELENOW, RPL23A, ZNF566, TM9SF2, PHB2, SRSF3, STEEP1, DOCK9, PSMB1, TXNDC17, MOB3A, MIF, TAPBP, SPINK2, SYNCRIP, ARHGAP4, HLA-DPB1, UGP2, SZRD1, RNF213, MYD88, RAB18, FOXP1, ITPRIPL2, RBM25

Column: mmc2.xlsx-Cluster1-gene
Genes (711): XRN1, OXA1L, EEF1A1, MAML2, RPS21, MSH3, TNFRSF1B, NACA, LDLR, UBE2D3, TPRG1, RPL26, RPS3, ARF6, ARID1A, ERO1A, CAPZB, PHPT1, HPGD, PINK1, MSN, PIM2, SOCS3, ATP5MJ, XRCC6, NDUFA1, SURF4, BTLA, VEGFB, BATF3, ERAP2, RPS14, ZFAND2B, H1-10, ZBP1, NOTCH2, CD37, RPL31, TIMP1, MT-CO3, SH3BGRL3, LRP5, PDE12, STX12, HSD3B7, FTL, RPLP1, GPR183, MT-ND1, RPS16, CENPX, PHB2, MIDN, RPL23, BAX, STC1, RNF145, RBM25, SFXN1, ETV6, GBP5, CPEB4, DPP4, MZT2B, ADAT2, NFATC2, FOXP1, MALT1, HLA-A, PPDPF, RPL23A, ANKRD12, CHST11, RPS6KC1, NTAN1, RPS25, DCUN1D1, KLF13, TSTD1, PGK1, RPS18, MIF, LAPTM4B, MOB1B, BATF, MMP24OS, PRKX, DMWD, RESF1, HLA-E, ARID3B, TSPAN32, ARHGDIA, PGAP1, RNF169, RPL41, OST4, EWSR1, SNU13, APOL6, CD7, MYH9, DCAF7, RPL32, HNRNPA3, MT-CO1, LRCH3, TPM4, GATA3, PARK7, E2F3, MT-ATP6, DBI, MT-ND6, SAMSN1, HLA-DQB1, GZMM, FAU, YWHAZ, CD164, RNASET2, MT-ND4, POLR2L, CLEC2D, RPL3, DHCR24, GPX4, ACTR2, FAF2, SELENOF, CSF1, GLIPR2, COXFA4L3, ROMO1, PSD4, GAPDH, ZNF75A, PSENEN, SESN1, FAM204A, SPTBN1, UGP2, CD99, CISD1, SLC2A4RG, ADAM10, RPL38, TOMM7, PTPN7, TRAF3IP3, SNW1, CITED2, NBEAL2, HNRNPA1, TGOLN2, IL18RAP, TMSB4X, MAN1A1, SEPTIN6, GCHFR, PNN, TTC13, UBXN4, EMB, RPL11, RPL39, MYD88, TRIM56, HDAC7, HMGB1, RB1CC1, KPNA6, SIPA1, KBTBD11, PRRC2B, FTH1, SAMHD1, TMF1, SLC17A5, GZMA, UBAP2, EDEM1, NFKBIZ, ANKRD35, ACLY, RNF157, LTB, TLN1, ODAPH, ARPC5L, CNN2, STK4, ADAM19, TFRC, RPL18, MACF1, ACAA2, ACADVL, RAB11FIP1, HIPK1, CYRIB, MYLIP, ABHD3, DDIT4, HNRNPM, TLE3, TPP2, ACIN1, PRKDC, RPL8, ZFP36L1, EMP1, GSDMD, MMP25, CAB39, SNRNP200, NDUFS5, CBY1, SYNCRIP, LMNA, CPT1A, RAC2, NCOR2, TXNDC17, CMTM8, CDC25B, SPINK2, POP1, RPL36, MOB1A, LY96, NT5E, SREBF1, LDHA, NIBAN1, DR1, RPL37, RPS29, PDE4DIP, APOLD1, TADA1, CYB5B, IGF1, DPP9, MAF1, EIF5B, PSMB4, RBM3, MB21D2, SYT11, YWHAE, MT-ND5, TPM3, CANT1, ALOX5AP, ARID4B, SIPA1L1, RACK1, CCND2, GNG2, RPS15, FERMT3, CYBA, ENO1, ELOB, RABAC1, HSD17B12, BACC1, SBNO2, BICDL1, EEF1B2, FBXO42, TPT1, DNTTIP2, EIF4A2, PLXNA4, EZR, SLC2A3, CKLF, HLA-DRA, PPP1R12A, MANBA, HSP90AA1, HDAC5, B4GAT1, TIPARP, PSME2, SLC5A3, EIF1, CLDND1, RGL4, ARHGDIB, RPL13, DNAJC4, YPEL3, ARPC5, ITPRIPL1, HDGFL3, ATP8B4, DGCR6L, AVL9, HARS1, TOR1AIP1, TXN2, HDAC1, NIBAN2, OSM, ARHGEF6, ARPC2, SVIP, TSPOAP1, PRPF38B, ITGA4, PAN3, CAPN1, RPL29, DIAPH1, RPS19, TRIP12, LY9, SP100, MAST4, TEX264, NFIL3, MAPK11, RPS15A, RPL14, COX7A2L, NOM1, POLR2M, ABHD17A, SIVA1, MOSPD3, ABCF2, ACAP1, RPS6, PDE4D, GALNT10, VPS11, ANXA1, IL17RA, H4C3, ABRAXAS1, PSMD7, P2RX7, IL7R, SEPTIN9, PSTPIP1, MYL6, GZMB, PAGR1, RNPS1, NEDD9, CRACR2A, TIPE1, KLF2, RBPJ, RPS7, CISH, BRIX1, EIF3F, FUBP1, SELENOH, HLA-C, EVA1B, BMF, SNX18, RAB10, RPS27A, TTC3, DNPEP, SERINC5, MT-CO2, RPS2, PTPN11, FBXO32, ZAP70, CFLAR, MICOS10, RNF125, FRMD4B, COG2, ANKRD11, RPS4X, AKAP8, NIPBL, FBXW7, PAG1, DPF3, NMI, TMSB10, NPC2, IL4R, UBE3C, B3GALT6, GRAP2, GOSR2, PKN2, GPR35, IL18R1, MOV10, ARHGEF3, RPL27, RPL12, TBC1D2B, SRSF3, SLC35E1, PABPC1, RPS11, TRIM44, GM2A, CD3D, TIAM1, SH3BP2, MVP, POMP, SERF2, WIPI1, GPAT3, HOPX, RCAN2, TUBA1B, VARS1, EIF2S1, APOL1, WAS, SELENOW, STX2, CXCR6, CCDC91, SRGAP2B, MT2A, CREM, RPL18A, MLXIP, PLAAT4, POLR3H, PSMB9, ZNF655, H2BC8, CFDP1, RPL30, IL21R, LITAF, RPL9, PPP1R11, HLA-F, UBE2D2, CCND3, CITED4, MSI2, DDX23, MVD, RPLP2, CWC25, RAB7A, IFI16, KDM7A, CEP20, ARIH2, SARAF, DOCK9, WIPF1, PLAA, ATP5F1E, SLC1A5, MZB1, EDF1, IFNG, IFT57, MBNL1, JUNB, SOCS1, C12orf57, NOA1, ATP5MF, CCR5, ACTB, BRI3, MCRIP2, RBM38, HIPK2, ERP29, PSMB8, RPS23, HTATSF1, HIF1A, PARP9, RPS27, SNRNP70, TM9SF3, UBE2L3, UBALD2, C9orf78, PRP4K, GBP2, CAP1, ZC3H4, MOB3A, DUSP5, SMARCA5, ZPR1, RPL10, KIAA0930, SLC16A7, GPI, SLC66A2, DLAT, RASGRP1, GLUD1, SEC31B, DTX3L, SP110, SFXN3, RPL13A, TMEM127, SH3KBP1, RASA2, VCP, TNFSF10, TUBA1A, BTF3, LPIN1, TAPBP, KDSR, PTP4A2, RPL15, HNRNPA2B1, GNB2, TESPA1, LYRM9, SEL1L3, IL32, ATP2A3, NNT, IL26, BAZ1A, CD4, NOP53, RPL35A, IKZF1, CTSC, BHLHE40, CTLA4, PHLDA1, RALGDS, UBA52, FKBP1A, PTPRC, HSPA8, RPL7A, ATP1B1, RPS13, IARS1, NDRG1, PMVK, CCNB1IP1, STK17B, RPS10, DUSP6, ZNRF1, RPS12, LETMD1, CCDC12, VDAC1, FBL, FAM107B, PNRC1, ASB2, CLU, CD3E, SON, TOP2B, MAP3K5, NOLC1, ARPC1B, IQGAP2, ARPC3, NDUFA2, NPM1, RPS24, RNF213, ATP13A3, YWHAB, MT-ND4L, EIF3E, COQ2, TPR, PPP1CA, BCL3, SDHAF4, PXN, HLA-B, NEK9, NRDC, JAK2, IL2RA, ZNF33B, RUNX3, EEF1D, RAB1B, RPL5, LRRN3, SYTL3, UBB, FURIN, TNFRSF8, CFL1, LPXN, RRBP1, FNBP1, BCL2L1, SC5D, BTG1, SEPTIN2, RPL34, RPS27L, RPL24, ATL3, CDK6, PIK3R1, NDUFA13, MYO9B, MMD, PRRC2C, CYBC1, MIB1, ABHD14B, TNFAIP3, TRUB1, UBP1, DOCK10, TSPAN17, GALNT6, TMEM123, CFH, ABCD2, RPL19, SLC27A2, AKNA, SHISA5, PCSK7, CMIP, PTPN6, LCP1, ACTN4, SSBP4, ZFP36L2, ARPC4, PLEKHO2, PDE7A, AHNAK, PSMB3, RPS8, NICOL1, GPRIN3, CDV3, GRAMD1B, CAPZA1, LTBP3, ITM2C, STARD9, LAT2, G3BP2, C17orf75, ADGRE1, INSIG1, GLG1, IQCE, SUSD6, RNPEPL1, ATP2B4, AFF4, SOS1, PIGL, CEACAM21, THYN1, MIIP, IRF2, GOLGA8B, HLA-DPB1, RPS5, CDKN2D, ANAPC15, CBFB, RPS3A, JUND, CORO1A, CLIC1, JAK3, ACTR3, LANCL1, NCKAP1L, RPS28, PKM, RAB8A, LST1, RPS9, LPCAT3, NKG7, AKAP13, VPS4B, PTPRJ, DPY30, GOPC, FKBP11, PARP1, HSPH1, SMAP1, TMEM131L, MT-CYB

Column: mmc2.xlsx-Cluster2-gene
Genes (666): SRSF11, DCXR, P2RY8, BBC3, JPT1, PRP4K, GFUS, RPS20, HSPA1A, HDAC5, RPS23, GLRX, RPL37A, MED4, BLVRB, ATP5MJ, ANP32E, SEPTIN6, ATP5PB, MCRIP1, RBM25, NTAN1, SOS1, ADAM19, ROPN1L, PRMT7, RPS11, RUNX1, CCNH, LDHB, ODC1, RPL26, CCT2, TOMM7, MGMT, PARP9, ARID4B, SRGN, APOLD1, NUAK2, RPS24, NME1, MRPS7, CAPZA2, RPLP1, LSM7, ARRDC3, RNF145, ITPR2, CCNI, DNAJA1, CITED2, PCSK7, RCBTB2, MBNL1, GPR171, GPX4, ISG15, BUB3, H3-3B, FOXO3, XAF1, TLN1, NDUFA2, TBC1D31, PTP4A2, GON4L, SAMHD1, TPM4, HNRNPH1, VDAC2, ARHGAP25, ENO1, AOAH, H1-10, THOC7, SUPV3L1, AKNA, SNRPG, PRPF38B, PSMD1, KLF2, IL4R, PFN1, LDHA, NAA20, DNAJA3, MT-CYB, ACTR2, PSMD6, SCARB2, GNG2, RPL27, POLR2L, FIS1, CISH, CRLF3, ANXA2, TMSB10, SUB1, RTP4, FTL, PSMB1, C12orf57, CKS2, NDUFB8, CHORDC1, RPS6, SOCS3, HSP90AA1, GNAS, NFKB1, HPRT1, S100A4, NDUFA1, RPL13, CDC42, ALOX5AP, MIDEAS, RBFA, TACC3, ZDHHC5, SFPQ, NAP1L4, DAXX, EIF1, ATP5MG, SREK1IP1, RPL36, INPP5D, IQSEC1, F5, CKS1B, SLC25A6, ARPC4, ERGIC3, APIP, THEMIS, YPEL3, UQCRQ, GPX1, POMP, H2AZ1, WSB1, CD2, FUS, EBPL, RPS28, ATP5MC3, MRPS12, TRAPPC6A, GSTO1, IQGAP1, SOCS1, MT-ND3, STMN3, RPS15A, HMGXB4, SSBP4, RSAD2, MRPL42, RWDD4, EIF5A, SELL, RAC2, CIB1, RPS6KA5, PIM1, COX7B, ICAM3, GLIPR1, TSPOAP1, SMG6, CALM2, NLRC5, SYNRG, TDP2, HERPUD1, EEF1B2, NDUFS5, UBE2L3, RBM3, YWHAB, SRGAP2, DNAJC15, NCF4, CD81, GPN1, ACAP1, NDUFB10, BRK1, CD2AP, GLS, SNRPB2, HNRNPA3, LCP1, ITM2C, HNRNPA2B1, PDCD4, TIPARP, VEGFB, RPS29, PEBP1, ZNF581, TXNIP, CCT3, OXNAD1, ACTN4, ANXA6, SNRPF, GIMAP7, MT-ND4, SPINK2, RPS12, VMP1, SYNE2, FOXJ3, ADD3, PKM, PTPRC, GUK1, LGALS1, COXFA4, ACTG1, SATB1, PTPRJ, SRRT, COMMD7, CCNB1IP1, ATP5IF1, ACP5, SH3KBP1, TSPO, CHCHD2, TSC22D3, RPL39, RPS19, DICER1, ATF7IP2, MPP1, AKTIP, PSME2, RPL9, PTGER2, EVL, SPN, CKLF, CSDE1, SRSF3, HNRNPF, BCL2, SERF2, PSME3, RPAP2, GZMA, ATP5F1E, PCCB, TIAM1, GIMAP4, CAPZB, E2F2, ARPC3, HNRNPM, PDE3B, PHF1, ANXA1, TRAPPC13, METTL2B, STAT1, FURIN, RPL19, RPS27A, ISG20, SLC2A4RG, UBE4B, CDC123, RPL34, ROMO1, UBB, MAP2K2, PSMA4, CPNE3, MVP, ARL6IP5, RPL24, CD37, PYCARD, SAMD3, RPLP2, UBL5, AIRE, RPL10, GINM1, RFNG, NUP98, RBX1, CSF1, REXO2, PPIA, CD3G, CFL1, MAL, PPDPF, MT-ND1, TMEM65, DCUN1D1, ISCU, BATF, COX6C, TUBA4A, MT-ND4L, SNX20, AARS1, BTG1, BRI3, NBEAL2, CCDC107, TMEM18, KLF13, CYSLTR1, EIF4E2, GIPC1, MICOS10, HLA-E, CCNG1, MGAT1, SRFBP1, NDFIP2, RPL35A, FKBP3, RPS18, CHMP7, SSBP1, NDUFB1, ATP6V0E1, SPART, HLA-DPA1, LY6E, TPGS1, NSMCE1, ARID5A, CCAR2, NEDD8, MAP7D1, PARK7, CCR5, YWHAZ, KDM1A, USP15, SENP7, BCL11B, VAMP8, ARHGDIB, AHNAK, COPS9, RPL30, ZNF101, RPS8, RHOH, CYBA, MAZ, COPE, ANP32B, NDUFB7, STK17B, CLDND1, CNN2, CNBP, REEP5, GAPDH, ACTR3, PSME1, HNRNPA1, ARLN, ATXN7, FKBP1A, RPL10A, UBXN1, GPSM3, RAB10, PSAT1, ACTB, CD96, TOMM20, MXI1, RPS3, HSPA8, CYTIP, LSP1, PSMB4, PIK3R1, AAGAB, PSMA5, EMB, AAK1, CD53, RSRP1, UQCR11, ANKRD36B, SVIP, LPIN2, PPP1R12A, ARPC5, BCL2L1, PMVK, MAP2K1, TLE5, LGALS3BP, RAN, TRIR, ARF3, GPRIN3, RASAL3, HAPLN3, IPO5, NONO, RPS4X, ZNF383, DDIT4, B4GALT1, EID1, LY96, BZW1, SUMF2, GBP4, BCAP31, RCAN2, DYNLL1, CPT1A, FRMD8, ASXL1, NDUFA12, RPL11, CTSA, RPS25, HLA-C, CORO1A, RPS15, AP2S1, B2M, NFKBIZ, ACSL6, SNAP47, LRRN3, MYL6, RPL12, SERPINB1, SMAP2, SMIM29, HCLS1, DDX5, SH3BGRL, IFITM1, PSMB3, VTI1B, KLF10, ETFB, DOCK2, PAIP2, UBAP2L, RPS7, CYBC1, SLC2A3, ICOS, CFH, ETS1, CLIC1, TARS1, SLA, SEM1, XRCC5, EIF3K, GLG1, KDELR2, AGPAT5, TPT1, HMGB1, BAZ1B, TMBIM4, CDC25B, GZMM, ATF4, PGK1, MYC, HNRNPK, CD3D, RGL4, TNFSF10, TIMM8B, RPL6, TRABD2A, RNF157, H4C3, SP110, RNF213, NACA, GSDMD, HSPH1, RPL18, LATS1, ELOB, RETREG3, PTPRN2, ATP5PF, XPOT, ATP5MF, ARPC1A, DDIT3, DPP4, SH3BGRL3, PSMD2, NUCKS1, ARF6, ZNF791, NPC2, CFAP20, RPL8, FAF1, PPP1CA, ANKRD11, SAP30, MT-CO2, RESF1, TADA3, APOL6, HLA-A, ADD1, NDUFB3, PPP1R11, ATG5, APRT, SETX, USF2, AGTPBP1, BTLA, TOP1, MYH9, TMSB4X, PLCG1, PSMB8, PMAIP1, NUCB2, TIMP1, SP100, HLA-F, SMG1, ANKRD44, TPM3, C1QBP, LARP4B, CD7, RPL37, KDELR1, PTPN6, KDM5A, FAM162A, HOPX, ZFP36L2, IQGAP2, HCFC1R1, ETNK1, CXCR6, MT-ND6, BLOC1S6, SRSF10, HLA-DRA, RPS27, CYLD, NUP50, SEPTIN7, PLAAT4, IL32, CCAR1, HPS1, XRN2, ABRACL, GBP1, SLIRP, CFLAR, VAMP5, MYCBP2, CHD3, IFI6, H3-3A, MSN, LCP2, SELENOT, H2AC20, TXNL1, GIMAP6, PCBP1, BRIX1, RHOT2, DOK2, RPS16, LSM3, ENDOV, PABPC1, TXNDC17, OAS1, MRPL54, HLA-DQB1, RBM38, RAD18, FUBP1, SRP14, FCMR, CXCR4, MT-CO3, UQCR10, SRSF2, RFC2, TIMM13, TBL3, ANAPC15, OAS2, RPS13, PRPF3, RPL41, RBM42, EZR, GCSH, SP140L, TAPBP, CDC37, NDUFA5, ARPC1B, RASGRP1, KIAA0040, CMPK1, BUD23, MMP24OS, POR, SELENOW, S100A11, PA2G4, JUN, RPL38, CLSTN3, FTH1, ATP2B4, FAU, SLC3A2, RPS21, NDUFA11, MYL12A, DNAJC17, ZAP70, FRYL, GRAP2, DBI, BST2, GIMAP1, GMFG, ICAM2, TMEM70, MFHAS1, HLA-DPB1, PRELID1, LEPROTL1, ACAA2, JAK3, TESPA1, SFXN1, SNX18, RPL32

Column: mmc2.xlsx-Cluster3-gene
Genes (1163): RPS14, STK17B, MRPL41, RPS12, IGF1, PTGES3, PARP14, SOS1, FHOD1, EPB41, SUMO2, STUB1, XRN2, GOLGA8B, MYH9, NEDD8, EFCAB14, MTERF4, CD37, INPP4B, PARP9, PSMB10, TNFRSF11A, DPH5, IFI16, EFHD2, TSLIG1, CDS2, EIF1, NDUFA1, ARPC2, SYNRG, COX8A, MVP, SBNO2, CAPG, CD38, APBB1IP, ELP1, B2M, NAALADL1, MT-CO3, TSC22D3, MYO1F, TAPBP, THEMIS, SNRPD1, EP400, RPL5, DNAJB9, PTGER3, NBR1, UBE2L6, TGOLN2, XAF1, RPL18, PSME1, AAK1, MXD4, GPATCH2, RPLP1, ZNF668, RAB1B, NME1, ATP5F1B, PGS1, NCDN, P2RY8, OSM, ADAM19, STAMBPL1, TOR1A, KDM1A, PSMA1, GNA15, RPL13A, DYNC1H1, IL18R1, C15orf61, IRX5, MOB3A, PLAAT4, RBM25, MSI2, TOMM20, NSL1, HSPA4, MED4, ATP1B1, EML4, HCLS1, PIK3C3, STX12, TP53BP1, HSPE1, SLFN5, RPL37, OAS2, ATP1A1, PLEKHA2, EPSTI1, ERO1A, SEC14L1, MTMR1, NUDT1, CYFIP2, TSPO, TIPARP, PTPN7, C12orf76, TOP1, EIF2S2, SIT1, KIF16B, RAP1B, AP2S1, EIF5B, RPL7A, RPS10, PTPRJ, MAF1, GPR171, NDUFC2, ZDHHC5, ZNRF1, RSAD2, CD7, LGALS1, CDC14A, CALM1, RPL41, ARID5B, STMN3, PGK1, SQOR, RGS19, GSPT1, SMC5, H2AC6, ALKBH7, BATF, SLC25A6, HNRNPU, PSMC1, PXK, H2AJ, WBP11, SAMD3, ARHGDIB, HTATSF1, CHCHD2, IFT20, PMF1, TSPAN5, MPC2, VAMP8, GLIPR2, RPS28, CD4, ATP5IF1, MIER1, CGAS, WAS, ACTR3, MRPS18B, NOP53, EMC10, EOMES, INTS2, RPS3, FUS, ASXL1, TADA3, EMSY, PSME2, NEDD9, BAX, SFPQ, SLC39A8, NCR3, ERP29, SP100, SSBP4, GRAP2, ACOT8, ANKRD17, RPS29, RPS4X, BAG6, CCR2, RPL28, SEPTIN9, KIN, TMEM167A, GUK1, NRP2, DDIT4, GMFG, COX5B, RPS8, RPAP2, CDR2, BAG2, ARHGEF6, CPNE3, RNF149, CNN2, HNRNPH2, RPL13, NMI, SPCS3, ABI3, RNF166, JAK2, LAMTOR5, AMDHD2, NDUFA12, JUNB, FASLG, SSR3, ATP5F1E, ELOB, TMCO1, RBM12, NEMF, NDUFB3, PPIL3, TET2, PREX1, CNOT1, PTPN11, WSB1, UBE2N, MPZL3, EXOC6, ECE1, IKBKE, TMEM156, CES4A, BAZ1A, DDA1, RPS7, PBXIP1, PLPP1, DOK1, RARS1, TRDMT1, SLC2A4RG, SPTAN1, BST2, MARK2, GRB2, SAMD9L, HERC1, LPCAT2, PABPC4, GOLGA8A, BRPF1, MLLT6, RBM5, COA4, CLSTN1, SEMA4D, ZNF106, CCNB1IP1, TOLLIP, MTG1, EIF3E, EEF1B2, SP110, APRT, CFAP68, BCLAF1, NDUFB6, MANF, NPC2, AARS1, SH3BGRL, SYTL2, MOB1A, XPOT, SARAF, ATF6, KDM2A, RBX1, LAMTOR4, RFNG, HSPH1, COMMD2, CLDND1, CDC73, TASOR2, JAK3, CDC42, FRYL, RASGRP1, ICAM3, EIF5, ENO1, BTG2, GLUD1, NICOL1, TRIAP1, PSMD6, PHRF1, MRPL54, SESN1, PPP4C, NCOA6, UQCR11, IMMT, EEF1D, RPL32, CMTM3, IL7R, MT-ND1, BCL3, CALCOCO2, RPS15A, POP5, TCF7, PRKCA, MBTPS1, ESYT1, PARVG, RFLNB, EPS15, FNDC3B, RUNX1, PSMC6, RPL14, ACTB, NIFK, PRPF8, CTDSPL2, TRRAP, EYA3, ANKRD35, SP140L, TESPA1, ASXL2, MYC, UQCRQ, RPL15, GTF2A2, SUB1, RHOF, HSPA5, CAPN1, OAZ1, CLU, PPDPF, MIIP, CYRIB, MYL12B, NKG7, TPM3, ANTXR2, ZC3H18, CALM2, FKBP1A, FNBP1, C3orf18, CD52, SCAND1, TPM4, RPL36AL, AP4M1, PHF11, ITPR1, PPHLN1, CKLF, CEBPB, SERPINB9, RAB27A, RPS23, MYO1G, FTL, VARS1, BRI3, RPS6, TLE3, LTB4R, E2F4, PPIA, ATP11A, ISG15, CD3E, UBE2L3, GPN1, CYBA, RNF19B, ID2, HSBP1L1, KIF3A, SMARCC2, RPS15, PPIG, PTPN9, NEK7, MBNL1, TUBB4B, VPS4B, BCL11B, PAIP2, STX4, NAP1L1, NUCB2, GLG1, EIF6, IQGAP1, GPX4, PRMT7, POLR2L, RACK1, KRT1, RPS21, USP16, SRSF6, TIAM1, PTMA, RBM3, GPRIN3, GZMA, DENND2D, YY1, SRSF3, CST7, ARPC5L, YIPF1, RPL36, CAPZB, MKNK1, ITPR2, EEF2, DDHD1, SYNCRIP, ZNFX1, PRRC2B, DNPH1, ATP5F1C, DDX5, PRKAA1, TAP2, TWF2, ATP5PF, YLPM1, CXCR3, ROMO1, JAKMIP2, GIMAP8, PPP2R5E, ARPC4, CAMLG, ITGA4, ICOS, MAN1A1, RPS27A, IL32, LY6E, RNGTT, NCKAP1L, COPRS, YWHAZ, EID1, SVIP, PRELID1, HLA-E, AHNAK, REEP5, TRAPPC6A, CCND2, CLTB, RPS3A, EBP, TMEM160, MRPL18, WASHC4, ADCY7, PDE7A, CCND3, RPS6KA3, TACC1, IL27RA, ANXA1, RPL29, COXFA4, RPLP0, ATP11B, EIF3D, MDM2, CCDC86, PRKX, IK, HNRNPA1, PAK1, ACAA2, COX7A2, CREM, FKBP11, USP38, TMEM50A, ERN1, CDK6, DNAJC7, ETFB, STT3B, TPX2, ZNHIT1, ZFYVE28, PARP4, GNG2, CCT7, BET1, C12orf57, RPS25, GFUS, ARID4B, HNRNPF, RAB11A, OSBPL8, FBXL17, PIK3CA, HNRNPK, EMB, IFITM1, NAA10, CAB39, DOCK10, CDC37, RPS20, PEBP1, RRBP1, MBD2, IFITM2, AFF1, HSP90AA1, BCL2L1, LMNA, COPS4, H2AC25, PLCG1, C16orf54, PQBP1, EIF3F, RESF1, HPS4, CD2BP2, HNRNPD, SEPTIN11, ZNF207, POMP, COPE, H3-3A, VEGFB, APOBEC3C, NRDC, KDM5A, NDUFV2, STK4, YARS1, COQ2, SFXN1, NLRC3, RAN, ATXN7L3, HTT, PHTF2, ANXA6, DLD, RBM8A, EID3, MR1, MPST, PPP1R9B, DUSP6, PTPRC, GRK3, PSMD3, DERA, CARNMT1, SSR4, SSR2, KAT2B, SEPTIN1, PFN1, FOXO1, HNRNPM, HLA-F, ARPC3, MT-ND4L, AHSA1, CD81, PSMD1, PRKAR1A, GBP3, ANP32E, CYLD, ODC1, RPL8, RAB11FIP1, SEPHS2, WDR1, ARHGAP30, LCK, PPME1, BICDL1, XRN1, SLC25A5, PRR13, CCT4, UBE2M, PYCARD, FOXP1, PTP4A2, DCXR, LSM3, RPS2, GLRX, SYTL3, MAP3K8, NDUFS5, LRRN3, VCP, TNRC6B, VBP1, CZIB, NFKB1, NACA, CMTR1, RAB21, UBE2J1, PHLDA1, CCR4, SMCO4, COTL1, RNF157, SNRPB2, CCAR1, INPP5D, CD84, ACSL6, DNAJC8, TPI1, DDX60, PRKCQ, TUBA4A, STOM, ATP8B4, PSMD14, MICU2, IL13, AURKAIP1, IL4R, CISH, ST6GAL1, ARF6, AP1S1, AGTRAP, PDE3B, CCT5, LGALS3BP, POLR2H, GATA3, RIGI, SAMD9, PIM1, HBS1L, CCR1, ZBTB11, EVL, OXA1L, RASGRP2, TRAM1, PRKACA, MIDN, GIMAP7, IKZF1, EMP3, DDOST, LDHA, CDKN2C, SYT11, MRPL50, KATNBL1, DNAJC15, PRRC2C, PSMB1, TMEM106B, COMMD7, CD3G, SCAMP2, SNRPG, CD48, FTH1, PABPC1, CAP1, H4C3, DNAJC4, NPM1, HK1, ATP6V1F, ATP5PB, GPR68, MACF1, STK17A, CTSC, RPL9, TNFSF10, RPL37A, ABHD14B, CNPY4, PSTPIP1, LRBA, MAGOH, SNX20, IFI6, SAMSN1, PHF23, BRK1, ERH, MRPS23, GLS, RINL, ZFP36L2, PNP, ZNF581, ASCC3, CORO7, DOK2, BTBD6, RPS24, WAPL, EGLN3, TMF1, SOCS3, ACTN4, BTF3, ZNF655, TRIR, HNRNPH1, HSP90AB1, SERPINB1, NDUFB1, CSF1, MAPRE2, MCRS1, BECN1, UBR1, IL2RA, RPL34, DTX3L, GEMIN7, ALOX5AP, RPL24, PCSK7, SAT2, GBP1, RPS27, TSNAX, TACC3, STAT1, UBL5, PIN1, CDKN2A, RPS18, TMSB10, TMEM135, TMEM200A, SRA1, SACM1L, DPP4, SAMHD1, RPLP2, CDK2AP2, TFCP2, LDLR, RPL39, GTF3C6, NCF4, PRKD3, LIMA1, SEPTIN7, ITGB7, GYPC, KDELR2, SH3BGRL3, USP34, NDUFB2, SOCS1, BRD8, HSPA1A, PTGER4, SERP1, DNAJA1, CORO1A, NTAN1, ATP6V0E1, DENND1B, ACP5, CDK11B, RAB10, SNX18, CD63, CFH, RPL10, PSMA5, GTPBP1, PSMD2, DPH1, GGA2, CEACAM1, RPS11, RPL26, E2F3, BTG1, GIMAP6, ZDHHC12, ATP2B4, MID1IP1, DYNLL1, RAP1A, TOP2B, GZMB, MYL6, ATRX, SMDT1, EIF4A2, EPRS1, HAGHL, PTPN22, STAT3, TNFRSF1B, GFM2, PPP1CA, SLC25A44, ARHGEF3, MT-ATP6, PSMB6, NDFIP2, CASP1, ALAS1, CHST12, CITED2, IKZF2, HMCES, BUB3, PLP2, RPL38, SLC3A2, ITM2C, BCL2, OSTC, ARLN, HNRNPA2B1, PTPRK, CHD3, PPP6R3, GADD45GIP1, DDIT3, EWSR1, USP15, FURIN, SP140, FCMR, RPL11, HLA-A, GRN, PTPN6, LATS1, CCL5, HNRNPA3, GTF2I, SH3KBP1, ATF7IP2, TIMM8B, NUDT4, GZMM, UBASH3A, APOL6, MT-CYB, RRP36, RHOC, HLA-DPB1, MFHAS1, BHLHE40, DDB2, GPX1, NDUFB8, S100A11, PSMB8, ATP5PD, NDUFA6, HAPLN3, RNF125, FKBP3, CD53, RGS9, ZDHHC13, CFL1, ANKRD11, RPS27L, S100A10, DBI, MYLIP, GCHFR, PA2G4, MT-CO1, S100A4, GNAI3, SPN, STIM2, CLTA, TLN1, NFKBIZ, TTC39B, HEXD, TXNL1, PSMB3, TRAPPC6B, ACOT7, MRPS6, MPRIP, LCP2, CCNI, HNRNPAB, MYD88, SRP14, CALM3, PDIA6, CYTIP, PPP1R16B, TMEM147, WASHC3, RETREG3, CDC123, RPL23A, CFLAR, CYSLTR1, ATP6V0B, LY9, CARD16, TIMP1, DIAPH1, UBA52, UBL7, MAPKAPK3, RNF167, SF3B3, PARK7, ADAM10, HLA-DQB1, CHCHD1, C14orf119, ACAP1, APOBEC3H, SRGN, CDK12, APOBEC3G, TIMM9, SRSF9, DPP7, HMOX2, DOCK2, API5, UBR2, CCDC12, RAC2, IL2RG, FAM162A, NHERF1, STIP1, AP3M1, H2AC20, APOL2, ZDHHC4, KDELR1, ARPC5, VMP1, C12orf75, ARHGDIA, CHMP2A, RECQL, HSD17B11, SNX17, OMA1, DCUN1D1, TPRG1, GLO1, MT-ND6, CCR5, ATF4, GBP4, ARFGAP2, TPT1, HDGF, RBPJ, TNFAIP8, KLHL24, NDUFB10, KLF13, NDUFS3, CD3D, ATF6B, RPL12, HSPA8, AKAP13, H2AZ1, PYM1, HERPUD1, RPS5, COX7A2L, IMPDH2, DHX15, HOPX, POU2F1, CLIC1, RPL27A, ATP5MF, ADAR, PPP5C, RNF213, SELENOW, PIK3R1, TKT, RHOH, HDAC1, UGP2, FAM107B, MAGEH1, CCT6A, RPL27, UBB, AIF1, UQCR10, TFPT, JPT1, RPL19, OAS3, PPP1R3F, ZBP1, SRSF2, DOCK9, RPL3, SRP9, HSBP1, FAM53C, RAB27B, TRIP12, TXNIP, NCOA4, N4BP2, DOCK8, TGIF1, PIN4, CHLSN, EIF4G3, VHL, ZDHHC20, PTGDR2, FAM91A1, ZMAT3, PKM, GPAA1, HINT1, GSTK1, ARL6IP5, RPS13, COX6C, RGL4, BOD1L1, HELZ2, ETV6, RPSA, MSN, RTF2, MCL1, TM9SF3, BZW1, SMARCA5, ITGB2, TUT7, DCAF11, AAMDC, GSTO1, CHURC1, SYAP1, EEF1A1, UBXN1, MRPL15, RPL30, RELL1, ALYREF, UBC, TMEM273, METRN, HMGA1, TRIM38, TUBA1B, BLOC1S1, CTSB, TBC1D10C, SELENOT, XRCC6, MED31, BSG, PRP4K, ACLY, MT-ND4, RPL18A, SSBP1, POLR1H, RPL35A, GAMT, ARPC1B, HLA-DPA1, HEG1, CPSF3, PTPN1, APMAP, H1-10, LSP1, RYBP, VASP, TMEM258, POLB, ACIN1, PPP1R12A, RPS9, SEPTIN6, JUN, RHOU, IQGAP2, TXNDC17, SRSF5, TBL1XR1, DGCR6L, PSMD13, PSMD8, CHORDC1, PRDX4, NDUFS6, MYL12A, SERF2, TOB2, PRMT1, EIF3A, ZNF766, RPS16, PRDX2, TOMM7, XRCC5, SKA2, OSTF1, IRX3, NDUFC1, PSMC3, DDX3X, LCP1, ACTR2, FAU, YWHAB, PNN

Column: mmc2.xlsx-Cluster4-gene
Genes (220): CD52, HDDC3, NACA, BAX, RPL26, RAB28, SYNE2, RPS4X, RPL30, EFHD2, MT-CO3, TPT1, PTPN6, NKG7, TNFRSF8, RPS3A, CD38, HNRNPK, PLAAT4, RNF157, RPS7, MRPL12, DGCR6L, TACC1, GNG2, TPST2, BRD4, ATP2A2, SMC1A, BTF3, HDAC7, RPS14, USP15, RPL11, SNRNP200, MPST, VCP, RPL39, GPX4, HOPX, TPM4, RGL4, GPATCH4, NFIL3, ATF7IP, CASP4, EEF1D, MPND, RPL7A, MAL, AUH, MT-ND6, NPDC1, GPRIN3, PSME2, HLA-A, ARHGAP30, DHRS7, ACTR2, PTGR3, TAPBP, GPX1, FTL, RPS24, MMP25, STAT1, LTB, SLC3A2, LRRC58, GK5, MT-ND4, LCP1, CD37, S100A10, ASB2, TEX264, DIAPH1, ATAD5, ACTB, ABHD17A, GPR183, ANP32E, PNRC1, CPT1A, RPS6, RPS27, TRAT1, MYDGF, H2AZ2, DCTN1, LY9, GORAB, INSIG1, PTGER3, JAK3, RPL15, DAZAP2, UBB, ITM2A, S1PR4, RPS3, NDUFB7, RPL28, RPL24, EMB, TRPV2, FAU, RPS20, SMAP1, KPNB1, TIAM1, PIF1, DRAP1, PLP2, CDK2AP2, LMNB1, HNRNPR, RPS15A, RPS29, KLHL7, PALM2AKAP2, HSPD1, HLA-DQB1, RPS23, HMGB1, SLC25A6, FAHD2A, NCR3, RPL35A, RPL31, RPL10, ITPR2, DUSP6, RPL29, HLA-DPB1, MOB3A, S100A4, RPL32, COMMD6, CITED2, EEF1A1, TRMT2B, DUSP14, INTS1, ARPC5, BCL3, MT-ND1, UBE2D2, HSP90B1, ELAC1, FAM32A, YWHAZ, NIT2, RPL37, HNRNPM, SRRT, BATF, SIT1, GZMB, RPL34, NOM1, GNAS, TOP1, FXYD5, PPDPF, CALM3, RACK1, RPL14, CARD16, CAPG, KLF2, EMP1, CALM1, RPL18, SNX17, STING1, THYN1, MYH9, SFPQ, PTMA, SBNO2, IL32, HSPA8, CHD3, SYTL1, BNIP3, NCOR2, ERP29, RNF213, ADAR, RPL13A, ORAI1, MT-CYB, CFLAR, ELMO1, RPL5, ZDHHC24, GZMA, HDGF, DOK2, MSN, FKBP1A, RPL12, VAMP5, MRPL54, RPL41, RPLP1, POLR2L, RPS18, SOCS3, JUND, RPL36, RANGAP1, SUSD3, CLIP1, TNFSF10, NFKBIZ, NIPBL, DUSP5, RPS13

Column: mmc2.xlsx-Cluster5-gene
Genes (62): ARL6IP5, RPS13, PARP1, IL32, SOCS3, ATP2B4, RPL36, NCF4, CD3G, RPL10, RPL39, RO60, RPL35A, CCNI, MYL6, RPL37, HLA-DQB1, PAIP2, ACTN4, ODAPH, BRI3, ANKRD11, UBB, TNFSF10, LSP1, RPS15A, TRA2B, UBE2D2, GPX4, RPS16, SUMO1, RPS23, ATF4, S100A4, SMAP2, GIMAP7, GIMAP1, FURIN, HPGD, GIMAP6, EIF1, EEF1B2, MT-CO3, SRGN, CD164, HSP90AA1, ETFB, RPS25, PPDPF, RPL26, FTL, N4BP2, RPS7, STIM1, RPL12, CBX5, LDHA, GZMA, SLC3A2, FAF2, HNRNPA1, TXNIP
